Paper: PMC7504338
Gene lists read by software from the paper's tables and supplementary files (Rummagene). Names were converted to human gene symbols, whatever the organism studied; row order is not kept.

Column: ijerph-17-06405.nxml--Caregiver_Identifier
Caption: eligibility, 13 Saudi caregivers were included and completed interviews. Participant characteristics are summarized in **Table 1**  Study participants’ characteristicsC1C2C3C4C5C6C7C8C9C10C11C12C13
Genes (9): SUPT20H, C12orf57, C6, C7, C2, C5, C4A, C9, C3
